Gene lists read by software from the paper's tables and supplementary files (Rummagene). Names were converted to human gene symbols, whatever the organism studied; row order is not kept.

Genes (8): GAPDH GFRA2 ISL1 KCNH2 MYH7 POU5F1 SCN5A TNNT2
Column: mmc2.docx-2-Target
Caption: Supplementary material

Paper: PMC5727153
